Paper: PMC8811420
Source: Rummagene, which extracts columns of genes from supplementary tables. Genes are given as human symbols even where the study used another organism, and not in the table's order.

Column: sj-docx-1-cll-10.1177_09636897211069900.docx-0-Gene_abbreviation
Caption: sj-docx-1-cll-10.1177_09636897211069900 – Supplemental material for Procurement and Evaluation of Hepatocytes for Transplantation From Neonatal Donors After Circulatory Death  Click here for additional data file
Genes (34): NR1I2 HIF1A ABCB1 ABCC4 NANOG ABCB11 UGT1A9 PPIA GLUL CYP2C19 FAH AHR UGT1A1 CYP2C8 CYP7A1 UGT2B17 SOX17 CYP2B6 CYP7B1 ALB CYP2D6 SOX9 SOX2 ABCG2 SLC10A1 DLK1 NR1H4 UGT1A6 ONECUT1 UGT2B10 POU5F1 SERPINA1 ABCC3 UGT2B7
